Paper: PMC7165618
Source: Rummagene, which extracts columns of genes from supplementary tables. Genes are given as human symbols even where the study used another organism, and not in the table's order.

Column: IUB-62-140.nxml--DUB_name
Genes (31): USP21 USP22 UCHL5 USP33 UCHL1 USP1 USP9X USP39 PSMD14 USP44 USP3 USP6 OTUB1 USP5 BAP1 MYSM1 CYLD USP15 TNFAIP3 BRCC3 USP11 USP8 USP20 USP17L2 USP7 USP18 ZRANB1 USP28 USP2 USP4 STAMBP
